Gene lists read by software from the paper's tables and supplementary files (Rummagene). Names were converted to human gene symbols, whatever the organism studied; row order is not kept.

Genes (8): AGR2, BTG4, CHIT1, DHX33, GPLD1, OSR1, POP1, SDK2
Column: tp2016253a.nxml--Genea
Caption: module were associated with co-expression of the whole gene set, that is, the ME (**Table 2**)  SNPs associated with the first principal component of D2L gene set expressionCHIT1GPLD1OSR1POP1SDK2DHX33BTG4AGR2

Paper: PMC5545721
